Paper: PMC9292205
Gene lists read by software from the paper's tables and supplementary files (Rummagene). Names were converted to human gene symbols, whatever the organism studied; row order is not kept.

Column: CEA-51-1046-s001.docx-0-Gene_symbol
Caption: Patients were recruited from the **A**  Appendix S1  Click here for additional data file
Genes (94): IL12A LTC4S IL18 CLC HPGD CCR2 CXCR1 HDC TGFB2 MMP12 RORA CCL28 RORC PTGDR2 IL5RA CXCR2 CD3G CXCL10 TNFSF14 NLRP3 PTGER2 FOXP3 IRAK2 TGFB1 CPA3 CCL26 IL22 IL18R1 TBX21 TNFRSF1B CXCR3 CCL24 IL4 ADAM33 CCL5 ALOX5 IL13 IL25 TNFSF13B CCR3 DPP4 TNFAIP3 PTGES IFNL2 IFNB1 IL1R2 IRAK3 ALOX15B ELANE PTGS2 ALPL TPSB2 IL1RN IFNL1 MMP9 POSTN CD4 IL33R PTGS1 ALOX15 CX3CL1 IL1B IFNG TNF MMP2 IL17RB CYSLTR2 IFNA1 IL10 GATA3 CD8A TSLP DNASE1L3 IL18RAP CYSLTR1 CXCL2 CLCA1 ALOX12 IL33 IL6 CCL20 PTGER4 PI3 IL17A CCL2 KITLG HPGDS PRG2 CXCL8 IL5 FGF2 CRLF2 EPX KIT

Column: CEA-51-1046-s001.docx-1-Gene_target
Caption: Patients were recruited from the **A**  Appendix S1  Click here for additional data file
Genes (16): IRAK2 CLCA1 HPGDS PI3 CCL24 IL18RAP IL1R2 EPX NLRP3 PRG2 IL10 IL18R1 IL18 HPGD CD4 ALOX5

Column: CEA-51-1046-s001.docx-4-Gene_target
Caption: Patients were recruited from the **A**  Appendix S1  Click here for additional data file
Genes (6): IL18RAP PRG2 NLRP3 TNFSF13B ALPL CCR2
